Paper: PMC8921917
Source: Rummagene, which extracts columns of genes from supplementary tables. Genes are given as human symbols even where the study used another organism, and not in the table's order.

Column: jitc-2021-003667supp006.xlsx-CD96-AllMarkerGenes-Supplementary_Table_3_Differential_expressed_genes_between_CD96-CD8_T_cells_and_CD96_CD8_T_cells
Genes (8): CCR7 CD96 GZMK KLF2 KLRG1 PLEK TNF ZNF683
